Gene lists read by software from the paper's tables and supplementary files (Rummagene). Names were converted to human gene symbols, whatever the organism studied; row order is not kept.

Genes (5): UBA7 ACKR2 DIO2 MAB21L3 DIO3
Column: main.nxml--DN
Caption: protocol assumptions and using GNY logic rules, we deduce security goals as depicted in **Table 7**  Security goals deduction of the improved protocolD1D2D3D4D5D6D7D8

Paper: PMC7497782
